Paper: PMC10872714
Gene lists read by software from the paper's tables and supplementary files (Rummagene). Names were converted to human gene symbols, whatever the organism studied; row order is not kept.

Column: dxad033.nxml-Table_1-Cytokine
Genes (7): IL2 IL10 IL37 IL7 IL9 IL15 IL18
